Paper: PMC6817852
Gene lists read by software from the paper's tables and supplementary files (Rummagene). Names were converted to human gene symbols, whatever the organism studied; row order is not kept.

Column: 41598_2019_51777_MOESM2_ESM.xlsx-1079prot_changestable-Supplemental_table_1_Proteins_that_showed_statistically_significant_abundance_change_in_at_least_one_comparison
Caption: An overview of the experimental strategy is shown in Fig. **1**  Supplementary Dataset 1
Genes (1071): ACAD9, SERPINF2, KTN1, CBR4, GALNT1, LOXL2, NARS1, PSMD4, KRT80, NADK2, GSTM2, MAN2B2, LAMA5, CD74, LSR, HLA-B, TOLLIP, LRP2, SEC23B, SPARC, MACROD1, VAT1L, AARS2, YARS2, PMEL, GBA1, NSFL1C, STOML2, HADHB, RBP4, VASN, CTSC, BMP1, PRODH, RAB6A, LETM1, HSPA1L, TSG101, POTEF, RLBP1, MGST3, TRIM25, ACADM, ACSF3, PREB, GBP1, TOMM5, UROD, UQCRB, CSDE1, NDUFS5, GLUL, ACY1, DDX39B, MTFP1, IL18, CAPRIN1, PTGDS, UFL1, EBP, ITGB8, FRZB, CLIC6, GC, USP14, ABCC1, LMAN2, C1R, DAG1, IDUA, TPD52L1, TUBA4A, KRT79, RAB21, DYNLRB1, ATP5F1C, MRPL23, COL6A1, AKT2, EML2, PLOD1, TPI1, DNAJA3, PPIF, FAM162A, DNAJB1, GNPDA1, IVD, SEPTIN11, CRELD2, VCAN, SIRT3, GOLGA2, SARS2, ESYT2, OGN, RDH11, PAICS, NCEH1, TUBAL3, NDUFS2, TSLIG3B, ISOC2, HNRNPL, SDC4, ALDH5A1, HSPE1, PDCD4, CALR, ACO1, MGST2, CLU, TOMM22, CSTB, HSDL1, IGFBP2, DLD, HSDL2, SYNCRIP, NEXN, MYO18A, COL18A1, NDUFAF4, UQCC2, ASPH, AKR1C3, IARS2, ENO3, PLPP3, LRRC59, LYPLAL1, LAMA4, FSTL1, DIABLO, BCKDHA, GNPTG, TFG, BCAP31, GPX8, PPM1A, CYB5R1, SPATA20, HK1, COXFA4L3, KCTD12, KYAT3, PA2G4, MT-ATP6, XRCC6, ACTBL2, RTRAF, ISCA1, JTB, LAS1L, NPM1, ATP6V0D1, CLYBL, NDUFAF3, SERBP1, ALDH4A1, PTX3, UTS2, AKR1B1, NDUFS8, CRYAB, CACNA2D1, PROCR, TST, IFI30, TSPAN9, NDUFA11, SERPINC1, GHITM, CCN2, CPA4, MRPL3, EPN1, PDHB, CALD1, PRMT1, NUCB1, TMCO1, POLD1, NDUFB4, ELAC2, DSP, SEC11A, SELENOF, INPP5F, AK4, ERO1A, PRDX4, EFEMP2, ITGB1, DCN, DDAH2, ACTC1, OSBPL8, VWA8, FBLN5, ALDH7A1, SET, SUCLA2, RPS3A, CHCHD6, MPI, OGDH, ALG2, SNAP29, ITGA3, THBS1, STMN1, ZYX, UBE2K, PDXK, TRMT10C, TGFB1, LARP1, NQO1, RAN, LUM, MRPS22, MTX1, CRYBB1, CNDP2, RFTN1, LTA4H, MRPL4, DNPEP, EIF5, COX7A2, ACTB, IGSF8, SDHA, ECPAS, UGGT1, MRPL13, MRPL15, TOM1L1, TF, RNASE1, TPP2, GLS, ISCA2, ATP5MK, DPYSL3, HADH, NECTIN2, GCDH, CCDC124, REXO2, NRP1, IARS1, AK3, CDV3, GRN, ECI1, CLPB, DARS2, GCLC, EXT2, GTF2I, MCAM, COL4A2, AKR1D1, EEA1, MFN2, NDUFV2, ACAP1, TM9SF3, CISD1, EPHX1, LUC7L2, CD2BP2, DHRS4, TP53I3, FDX1, EFHD2, SH3BGRL3, ALDH2, MIX23, PRKACB, PLD3, LSS, MAT2A, SEC22B, ACO2, MECR, SFPQ, DNAJB11, ATP6V1B2, P4HB, AGT, APOE, RPL12, EMC1, MRPS18B, PPP2R2A, CYRIB, MRPS24, L2HGDH, SUMF2, SLC25A20, ATP5MF, MRPS35, HMOX1, FDFT1, ABHD11, C4A, LDHA, THBS3, MYL12B, MT-CYB, TPM1, COL11A1, SYNGR1, XPO1, OCIAD1, NHERF1, GAPDH, TAGLN2, RPL35, ARPC1B, ATP5F1A, SERPING1, DTYMK, HARS1, MYH11, VDAC3, TGFBI, GLUD1, UQCRC1, ALDH6A1, DBT, SOD1, PHYHD1, LONP1, PTK7, RAB15, TOMM40, CISD2, PPT1, NPC2, PYCR1, GLDC, GSR, COX5A, CBR1, ATP5F1E, HARS2, STIP1, DAP3, TARDBP, BAIAP2, PHB2, LARS2, MAN2B1, ACADSB, BGN, NEU1, PRSS23, HYOU1, SEC63, OAT, PDHA1, TLN1, EIF3H, MYL9, SSBP1, AP2A1, SACM1L, PDCD6IP, ATPAF1, CD9, CD151, IDH2, MRPL11, NUP205, PROS1, IGFBP7, NDUFA8, UTRN, SLC25A24, ITIH5, ATP5PF, TFAM, TKT, EMC7, CTH, TMED7, SOD2, CFI, HSPD1, CLTA, PPIB, TALDO1, NUDC, NDUFB7, SOD3, PRNP, NAGLU, GFPT1, PSME1, ACAT1, PDIA6, JUP, TBL1XR1, CD59, DYRK1A, ERMP1, AGRN, IGF2R, COL3A1, TMED5, DUT, ATP5ME, BPHL, COL1A1, PGM5, TMLHE, SLC25A11, POLDIP2, GALE, COX7A2L, LAMC1, SQSTM1, CRELD1, ACTN1, GPI, TUBB6, LPCAT1, EDIL3, TARS1, SEC61A2, GLRX5, RAB10, RRBP1, BSG, CORO1C, PBXIP1, COA3, PDLIM7, CNTN1, PSME3, MSN, ABAT, IGFALS, SERPINA1, TMT1A, GFRA1, HSPA9, HMGB1, NAMPT, RUSF1, ATP5PO, PLCH1, DMAC2L, SF3B1, RBM12, HDHD5, PLIN2, SQOR, TPM4, COX20, TM9SF4, LTBP1, PCBP4, FBLN2, MRPL58, BASP1, MMUT, ATAD3A, LTBP2, CCT5, TUBB4A, SNX12, MRPL41, MFAP5, TSKU, SUCLG2, HSPH1, HNRNPC, MTCH2, ALDH18A1, MRPL37, TUBA1A, NUCLEOLIN, AARS1, RAB33B, ACSL1, IDH3A, MRPL24, PITRM1, PM20D2, FBLN1, TPM2, ATP5F1B, CNN2, PTPRJ, BAG2, PEX5, FKBP10, ANGPTL1, FAM168A, HMGCL, SLC25A3, APP, ALDOA, NFS1, PLS3, PLXDC2, SERPINB8, LAMB1, HSPA5, SH3BGRL, APOOL, TMEM33, GFM1, LAP3, CAB39, FN1, COLGALT1, PNP, ADSS1, TMED4, EHHADH, CYB5R3, ZNF185, DDX1, SNCA, GBE1, ERAP1, HEG1, MCCC2, CEP170, PAFAH1B1, COL5A1, PMPCA, HSP90B1, EIF4B, FUCA2, PPP2R5D, SCO1, PTCD3, MRPL47, P4HA2, MRPS9, LTF, VDAC2, NDUFA10, PLOD2, ATAD3B, SURF1, S100A6, PCK2, HSD17B2, ETFB, MRPS31, RHOT1, MRPL9, TRAP1, SUCLG1, AHCY, CLGN, CPNE1, ADH5, SERPINE1, TGM2, CAMKK2, NDUFB9, TARS2, NT5DC3, IDH3G, FKBP2, TMEM132A, ABCB7, PABPC4, HINT2, APOO, ISYNA1, COL4A1, RPL4, KRT19, ACSS3, MRPL39, AP3S1, ATP6AP1, RAC1, GCA, CCDC127, SCPEP1, ACOT13, NASP, MRPL22, CTSB, C1QBP, GLG1, LOX, MRPL12, ACP5, CRYAA, MANF, MAIP1, MTCH1, PDGFRB, KGD4, LAMB2, DHX9, SLC25A12, CDH2, COL6A2, VTN, HSD17B12, GTF2A1, ABR, ESYT1, PPP1R12A, FAHD1, RIDA, FXN, MAN2A1, GULP1, ATP5MG, PLAT, TACC1, PTPN1, DNASE2, EMC8, NUP107, DCBLD2, XPOT, ETFA, RARRES1, CHI3L1, IGFBP5, TUBB2A, GRPEL1, EMC2, GSTT1, MRPL46, SFXN1, CFB, PMPCB, LPCAT3, DGLUCY, CPQ, PDHX, ANO10, BCS1L, HADHA, ATP2A2, ASAH1, STAT3, THEM6, BCAM, HTRA2, COL12A1, ME2, PDIA3, MRPL50, PSAP, UQCRFS1, NIPSNAP1, SMARCC2, DCXR, YARS1, G6PD, ACADVL, SLC33A1, ATP5PB, KRT18, ESD, FDXR, ATP1A1, GRB2, ABRACL, NME2, IMMT, STOML3, GNS, TIMM21, RER1, NDUFB3, MTPN, NCLN, KRT13, POFUT2, MFAP2, STC1, RBP1, MRPL18, BCAT2, PPME1, MGST1, MRPL38, FADS2, LRP8, AGK, MAMDC2, ANXA5, ATPAF2, TMED10, SLC25A22, BDH1, TUBB, IMPDH2, FH, MCFD2, SQLE, SDCBP, MTHFD1L, GLO1, S100A13, UCHL3, SELENBP1, AGL, LIPE, RBM8A, UBXN6, ARL6IP5, PDK1, TOMM70, NUCB2, SLIRP, LRP1, KIAA1217, SLC25A4, ASNS, DCT, NRP2, LRPPRC, ACOT7, PDE12, GJA1, GFUS, PSMC5, HNRNPH1, HACL2, COLEC12, MRPS2, DNAJC10, JPT2, FHL1, TIMM17B, NAT10, SLC2A1, RPSA, LXN, PGD, TSPAN4, ADPGK, TUBB3, ENO2, ATP6AP2, MBOAT7, TLN2, STAU1, HM13, FSTL3, SLC25A10, CRMP1, ATP5MJ, NIBAN2, ILF2, TMX4, DCPH1, TXNL1, YAP1, SEPHS1, PTGR3, DSG2, CRTAC1, CHID1, CLPTM1, AUH, OPA1, MYLK, FKBP3, SDHB, PCCB, UQCRH, XRCC5, GOT1, TSPAN6, GPX1, MYH9, CLCN7, CTBS, NIPSNAP2, SPOCK1, HNRNPK, GP5, RNASET2, MLYCD, CAT, ABHD10, THBS2, ALB, TIMP3, NDUFA9, PURA, TPM3, YBX3, KRT8, MRPL17, DCPS, HMGB3, GPC1, SPR, HINT3, C4B, ACBD3, AEBP1, CRIM1, STRBP, GCLM, RTN4, FECH, ACOX1, CTSD, CS, UCHL1, GGA2, SORT1, H1-4, PDLIM4, ECH1, EIF1B, HIBADH, MAOB, ENO1, MRPL55, INPP5K, ZFPL1, CCDC80, HDGF, COX5B, ITGA6, CNPY3, LIMS1, COX4I1, EIF4A3, OXCT1, EFEMP1, FAF2, CPE, TMED9, RABGGTA, PC, SHMT2, SYNGR2, RPS27A, MINPP1, AFG3L2, SDR39U1, COQ8B, PTGES2, MRPL49, COL4A3, HSPA6, ARSA, ABCB6, GDF15, MMAB, NOMO3, REEP5, HACD3, DNAJC3, POLR2A, CST3, PKM, MAOA, SFXN3, STOM, C3, TIMP2, SLC15A4, APLP2, HDGFL3, ST3GAL4, SRXN1, FUBP1, C1S, HLA-DRA, LTBP3, CLEC3B, RAB18, DNAJC11, RANBP3, SPRYD4, CTNNB1, IDH3B, LYRM7, HK2, NDRG1, RBM47, TXN2, LGMN, PTK2B, ALDH1A1, AIFM1, PLIN3, HPX, FKBP7, PHGDH, SRPRB, NDUFA7, RCN2, NNT, SUGT1, GOT2, MRC2, RALY, P4HA1, COX6C, CALU, RAP2B, NDUFS3, CDH6, TXNRD1, IL6ST, ACSL3, DYNLL1, NDUFAF2, LMAN2L, ECHS1, LIMA1, TRIM28, MT-CO2, CYC1, A2M, CAPS, ANXA11, TMEM11, FTL, NDUFA5, ACAA2, HSD17B10, FAHD2A, MRPS6, HAX1, TFRC, TUFM, ATP5PD, MRPS27, NDUFV1, TIMM50, DLAT, PPL, CPT2, PRKDC, SLC25A1, SDF2L1, HLA-DRB1, HLA-A, ACSS1, ITGAV, CYP27A1, DLST, SLC25A13, TIMM44, MDH2, ACLY, PCCA, MRPL44, SPCS3, RAB14, TNC, MYG1, ETFRF1, PDIA4, TXLNA, LMAN1, RNASE4, DARS1, ITGB4, PDPR, SLC25A5, COXFA4, PPA1, AHNAK, NSDHL, NDUFS1, PFKL, PI4K2A, ADAM9, GFAP, SERPINB9, AHNAK2, CTSV, HSD17B8, CPT1A, RTCB, SERPINA3, MCCC1, HDDC2, VDAC1, MTX2, BPIFA3, DHCR7, GAS6, ALDH3A2, SLC25A6, C8orf82, SLC35B2, ACTL6A, MFAP4, PGK1, GPD2, CYCS, ATOX1, HIBCH, PFKP, ETFDH, MMP2, ATP6V0A1, MPC2, NDUFA13, HNRNPF, HMGA1, CP, MRPL53, RDH14, SAMM50, SERPINH1, PRXL2A, CEMIP2, UGDH, ALDH1B1, ISCU, EPRS1, PALLD, CNOT12, SND1, NDUFB8, ACOT1, MRPL43, IGFBP3, NIPSNAP3A, UQCRC2, ECI2, HSD17B4, IBA57, SRSF1, PPFIBP2, HMGCS2, NME1, CNN3, PARD6B, TAGLN, COL5A2, ICAM1, UQCR10, DECR1, AMPD2, TMEM126A, TOR1AIP1, PSMC2, BCKDHB, ACTA2, G3BP1, SSB, ACADS, POR, CARS2, THUMPD1, ERP44, PSME2, PHB1, MFGE8, WARS1

Column: 41598_2019_51777_MOESM5_ESM.xlsx-Sheet1-Unnamed_15
Caption: Supplementary Dataset 4
Genes (549): POSTN, PSME3, SERPINH1, RCN2, TSKU, KRT80, KRT18, LDHA, TUBAL3, NRP1, HADH, LMAN1, DLD, YKT6, COL4A1, RTN4, GBE1, TFPI2, VASP, PRPF19, PTGDS, ECH1, GMPS, ITGA3, MFAP5, NONO, DNAJC10, MAN1A2, DNPEP, CRMP1, DYNLL1, DHX15, ASAH1, HTRA1, EIF3I, AHNAK, KTN1, ANTXR1, IGFBP5, ECHDC1, APRT, SNX2, ADPRH, IGSF8, FBLN5, PTK7, RIC8B, SOD1, HPRT1, ZYX, SET, THBS2, PDCD6IP, FRZB, XPO1, HNRNPL, SPON2, ADAM9, KRT19, PLOD2, P4HA2, SORT1, HIBADH, EIF3J, ATP6V1B2, CSTB, GAS6, CNPY3, LUM, IFI30, CORO1C, CPA4, GOLM2, GP5, SERPINA3, ANP32B, POFUT2, PDIA4, SEC22B, TUBA1A, PABPN1, SFPQ, GSR, FN1, CLTB, THBS3, SSBP1, VTN, ACP5, PDCD6, CD58, C4A, IARS1, PALLD, STIP1, TIMP2, HSPA5, IDUA, MIF, NPC2, NQO2, IGFBP3, TUBA4B, PRKDC, TALDO1, TUBB6, KRT13, GNB1, C1S, DDX39A, PPT1, MFGE8, NQO1, AQP1, DCPH1, SART3, MXRA8, FBLN1, RLBP1, HSPA9, P4HB, SERPINA1, HNRNPF, PABPC4, CHID1, RPL11, CCDC80, CASP3, RPSA, NCAM2, FHL3, RHOC, PGD, CTSD, TMEM132A, COL9A3, CPNE1, COL11A1, CA9, LTBP1, GFUS, CRELD2, PAPLN, SAFB, TAGLN2, COL1A1, NICOL1, AKR1B1, CAMSAP1, LRRC47, PPME1, TOLLIP, IPO7, EIF3M, LMAN2, NUCB2, PRDX3, MDH2, HDLBP, G3BP1, LSR, CAST, ITIH5, NEU1, VCAN, MRC2, SCG5, A2M, VASN, PSMC4, GXYLT1, APP, GNPDA1, TPM3, RPS3A, MYLK, PTPRS, MASP1, ALB, TSG101, SLC12A9, CNTN1, EFEMP1, GC, PTPRJ, AGRN, ACTBL2, RPL7, TUBB3, COL12A1, LDHAL6B, EXT2, MSN, GPI, SUMF2, PDXK, PKM, GALNT10, ERAP1, ACBD3, ACLY, CST3, FKBP10, RRM2B, COL3A1, REXO2, COL6A2, GFRA1, OSMR, NEXN, TPM4, LRP1, TSPAN4, ITGB1, CDH6, HMGB1, IDH2, AP2A1, PLAU, CALU, MYH11, ERP44, PPIB, KRT17, VPS29, ITGA6, XRCC6, ENO1, RAN, TRIM28, STC1, PNP, CEMIP2, PEBP1, PPP2R2A, CAPZB, TARDBP, GDF15, LOXL2, PDLIM7, LAMB4, SRM, PURA, PLA1A, USP14, RPL4, CCT5, RBM8A, DIABLO, HYOU1, PTBP1, EIF4B, CD55, KRT79, SERPINF2, EIF4E, PLXDC2, CNN2, PFKL, NANS, TGFBI, NAGLU, CTNNB1, GNPTG, TAGLN, GALNT1, CP, ARL6IP5, TLN1, HNRNPH1, LGMN, ACO1, HSD17B2, CDH2, HARS1, ALDH1B1, PTPN1, AK2, GLG1, RPL12, AFM, DAG1, CHI3L1, MGAT5, CNN3, CD151, MINPP1, FAM168A, SERPINC1, MCAM, DCPS, P3H4, BGN, NPEPL1, LAMB1, TF, ST3GAL4, DHX9, DCBLD2, CTSB, C1QBP, PGM3, RAD50, SRSF1, FGFR1, OXCT1, S100A6, GRN, TRAPPC3, CYSTM1, CPE, RALY, NECTIN2, ACO2, ATP1A1, APOE, DNAJC3, TSPAN9, PPP1CA, CTSC, ICOSLG, PSAP, CALR, P4HA1, HSPE1, COL5A1, LOX, EIF2S1, HMGA2, IL6ST, RPS27A, PSMC5, PROS1, ACAP1, CACNA2D1, FBH1, ELAC2, DSG2, GLUL, ATP6AP1, AHCY, GBA1, GLO1, KRT8, PSMC2, GART, PGK1, CLEC3B, TUBB2A, BASP1, PSME1, IL18, POR, LONP1, GNS, MMP2, LAMB2, STRBP, TUBA4A, ITGAV, G6PD, ADH5, CLTA, COL4A3, DLST, PRMT1, MXRA5, INPP5F, LTBP3, SND1, CRIM1, EPHB2, IGFBP4, ST3GAL1, NUCB1, SERPINE1, HSPA6, TPP2, TP53I3, GOT1, RBP4, TPM2, UTS2, GBP1, SERPINB9, NPM1, MYLK2, OGN, PLCH1, MDN1, GFPT1, APOC3, PLD3, DPYSL3, JUP, NUCLEOLIN, CTH, SERPING1, GCLC, LAMA4, AGT, PSMD4, RPS11, HMGA1, PDIA3, TPI1, DDX39B, UGGT1, KRT9, ST8SIA4, ASPH, SDC4, CFI, EDIL3, OSBPL1A, ALDH1A1, MFAP4, TNC, REEP5, COPE, DCN, FSTL3, ENO3, EIF4A3, DARS1, C3, HNRNPK, FDPS, CYB5R2, CASP12, RNASE4, MYH9, SLC2A1, CAVIN1, TXNRD1, SMPDL3B, RRBP1, ESD, WARS1, UBA2, STAM, PFKP, CAMK2D, RARRES1, RPS27, HSPD1, GPC1, CD63, C1R, EFEMP2, PPA2, PTX3, TGFB1, PGM2, ACTA2, LTF, LTBP2, SF3B1, CRTAC1, DNASE2, PMEL, AEBP1, PRAP1, PDIA6, C4B, RNASET2, HEG1, ACY1, FUCA2, GAPDH, NRP2, FBLN2, FSTL1, PAFAH1B1, PRSS23, ANXA11, HPX, SERPINE2, SSB, TXNL1, SPARC, COL5A2, PRDX4, ANXA5, ATP6AP2, ADSS1, KRT10, MAMDC2, DDX3X, BMP1, NHERF1, CD9, COXFA4L3, HK1, XRCC5, PLAT, CCN2, NME1, CLIC6, RAC1, ABCB6, HSPA1L, TGM2, ARCN1, TGFBR3, LAMA5, ENO2, CTSF, ARHGAP35, SELENBP1, TUBB4A, ACTC1, ACAT1, TPM1, CFB, EML2, ARPC1B, PROCR, COL6A1, OSBPL8, NME2, APLP2, IGFBP7, ATP5F1A, POTEF, MFAP2, CRYAB, TUBB, CTSV, PPA1, IGF2R, HSP90B1, ACOT7, PA2G4, SDC2, SCPEP1, HNRNPC, IGFALS, NF1, IGFBP2, EPRS1, THBS1, COL4A2, ACTN1, SYNCRIP, ERO1A, SPOCK1, NSFL1C, RNASE1

Column: 41598_2019_51777_MOESM3_ESM.xlsx-Sheet1-Unnamed_17
Caption: Supplementary Dataset 2
Genes (974): UGDH, TFRC, POR, JTB, PTGDS, LONP1, MRPL50, PFAS, PEX5, PICALM, GSTT1, COL18A1, NDUFAF4, ADSS1, TRIM25, MECR, SHMT2, MRPL9, DNAJC11, NPC2, PMPCB, COX4I1, BCAM, PFDN2, USP9X, LYPLAL1, SMARCA4, CTSH, UBE2I, IVD, PALLD, LYRM4, RPL28, TPM4, IMMT, DTD1, LPCAT3, MOSPD2, MYO6, FBLN5, LUC7L2, ATAD3B, VAT1L, ALDH18A1, KGD4, CYB5R3, ADPGK, RDH14, SUCLG1, RBM12, SMARCD2, ACOT1, AIFM1, SH3BGRL3, ECI2, NDUFA8, CEP135, MGST2, GSPT2, ETFRF1, MRPL55, IGF2R, DSP, SLC15A4, AUH, NDUFS8, ZFPL1, ACP5, TXLNA, SDHA, NIPSNAP1, AP3S1, APOO, RANBP3, ARSA, HSPH1, GLDC, CRYAA, AGL, NDUFB4, UROD, TARS2, TOR1AIP1, ALG2, YARS1, MRPS17, SDHC, ISCA2, S100A13, PDHX, LAMA1, SLC35B2, RTRAF, SSBP1, FDX1, ME2, HM13, PRXL2A, GTF2I, EFHD2, P4HB, TAGLN, MDH2, ATPAF1, STOML2, RAP2B, B2M, ALG11, HLA-DRA, GRPEL1, DYNLRB1, MRPL54, BBOX1, NAE1, P3H4, QKI, TOM1L1, GOLT1B, AGK, TRNT1, GGA2, AKR1D1, TFG, PPIF, UQCRFS1, MACROD1, VWA8, AKT2, NFU1, MRPL48, CPQ, VDAC1, ESYT2, ACSF3, MTX1, THNSL1, MTFP1, STAT3, RPL35, TF, ECI1, NASP, BPHL, NDUFAF3, SERBP1, DDX1, SLC25A4, MYG1, ACSS1, CISD2, LIMA1, CD99L2, LARP1, NARS1, PBXIP1, EMC2, BRIX1, B3GAT3, PREB, BCKDHB, ECH1, C1QBP, SPRYD4, NDUFS5, BCAP31, EIF3G, NDUFS2, ASPH, ATAD3A, MAT2A, TMEM256, CLPTM1, CTBS, LRRC59, MBLAC2, ULK1, DHRS4, MRPL37, MRPS31, PDIA4, DPYSL3, PTGES2, GFER, RRAS, ACADSB, CTH, RLBP1, SDCBP, BTF3, DUT, USP14, MTCH2, RBM47, OGDH, FDXR, YARS2, ALDH6A1, PGM5, HYOU1, UQCR10, SLC25A5, HBA1, SQOR, PCCB, CNOT12, ATP5PD, KLC4, CAB39, PCCA, ALDH4A1, SRPRB, SEC62, TMEM70, IDH2, SYNGR2, PTGR3, NDUFB7, PGK1, GALNT1, MT-ND5, TXNRD1, LYRM7, NES, MRPL53, LMAN2L, SLC25A11, SQLE, TIMM22, AFG3L2, DHCR7, FMO1, HMGCL, TPRN, NECTIN1, SLC25A12, SDR39U1, IMPDH2, PHB1, SUPV3L1, SMAD2, RUSF1, LDAH, LRP8, LARS2, UTS2, TMEM126A, TIMP3, LIMS1, TRMT10C, MRPL24, COXFA4, HIBCH, CSDE1, PKP2, CEPT1, MRPL43, RFTN1, FAHD1, GADD45GIP1, NDUFA10, SFXN3, ACTL6A, TMED4, VPS28, RAD23A, SCAMP4, ACAT1, IBA57, MT-CYB, HINT3, NDUFA13, STOM, GBP1, P3H3, SUMF2, MAOA, SYNE2, ASNS, NAMPT, UQCRB, APOOL, PM20D2, NME3, NQO1, COMMD9, POLDIP2, WNK1, LTA4H, PTCD3, TKFC, PHYHD1, LXN, RAB33B, CLGN, TEX264, MTCH1, OXCT1, FAHD2A, DERL1, ACO2, NIPSNAP2, PAICS, ATOX1, SMPD1, POLR2A, OPA1, WLS, UBQLN2, MIX23, BCS1L, BCKDHA, CLPX, PDHB, EGF, EIF1AX, UQCC2, HADH, MRPL2, CCDC124, CDV3, FTL, PDK1, HMGCS1, MTHFD1L, HDDC2, EPHX1, COL6A1, CS, GFPT1, MT-ATP6, OCIAD1, MPI, CLU, TXNL1, DNAJB1, TUFM, TOMM5, SLC25A1, TMT1A, YAP1, NCEH1, BSG, SEC24A, TYRP1, CYB561D2, ILF2, ESYT1, GRSF1, ZNF326, CIAPIN1, GOT2, AKT1, PTK7, TIMM10, MRPS22, MRPL22, HLA-A, LMF2, MRPS6, SDHB, CRYBB1, HSPG2, LETM1, TMED5, CYFIP2, MCCC2, COA3, RAB18, NDUFS7, PPIC, TMED10, PTK2B, SFXN1, ATP6V0D1, ACSL3, MRPL4, NEK9, ARL2BP, MRPS27, KCTD12, MRPL21, IDH3B, AK3, SOD3, FKBP10, RHOT1, NDUFA7, TMEM109, TACO1, VASN, CNN3, THY1, GBE1, CASK, HMOX1, CPT2, MRPS28, HK1, GFAP, REXO2, HSBP1, ANO10, CPT1A, MRPL23, ERO1A, TAX1BP1, MUC2, SNX12, CRIP2, ME3, CYRIB, CNN2, IDH3G, INPP5K, COG6, TLN2, NDUFA5, CAPRIN1, JUP, ATP2A2, CP, DGLUCY, YBX3, SCD, TACC1, TBL1XR1, CYC1, LAS1L, EIF5, LAMB2, ERAP1, NT5DC3, RETREG3, H1-0, ERP44, ABR, GOLGA2, TARS1, ELAVL2, SACM1L, SEPHS1, PPP2R5D, PFKP, CHMP4A, PPM1A, NIP7, MRPL11, FKBP15, TOMM22, HSPE1, CYCS, MYL9, NUP107, MMAB, MCCC1, ATP5ME, PI4K2A, NIPSNAP3A, SLC25A24, RABGGTA, ATP5PB, PLXDC2, AK4, MFN2, GHITM, ATP5F1C, NFS1, MANF, SLC27A2, PGRMC1, BPIFA3, ACSS3, HSD17B10, PNP, PCK2, MRPS12, ABHD11, PTDSS1, ATP5MJ, ENO2, CLTRN, ISYNA1, NSDHL, COX7A2L, MLYCD, PSME2, SLC25A13, G6PD, EIF3H, SEC11A, UFL1, RBP1, SHTN1, POTEJ, EEA1, SH3BGRL, CRELD1, DNAJB11, HSD17B2, ACADVL, GLUL, MAPRE1, DCXR, MRPL58, TOMM70, HAX1, ERMP1, PRKACB, APLP2, ABCB7, SMARCC2, U2AF1, C8orf82, PPT1, SLC25A3, ECPAS, ENO1, DTNBP1, SPATA20, SLC33A1, TRAM1, UBE2R2, TP53BP2, MGST1, NDUFV2, DARS2, SLC12A4, HSPA9, EMC7, ALDH5A1, FUBP1, C4A, UTRN, IGF2, ABCB6, RABGAP1, SDF2L1, HSPA6, ATP5MG, PHGDH, ABRACL, NDUFA6, SH3BGRL2, ACAD9, ACOT13, SUCLA2, MAN2A1, SPARC, LIPE, HIBADH, RBPMS, LBR, RBM3, DBT, UBLCP1, DLST, HMGB3, NDUFB8, HMGCS2, TNPO2, TM9SF3, PLPP3, SUGT1, GCDH, MMAA, ABHD10, IGFBP7, TM9SF4, CBR4, PDCD4, RDH11, FABP7, SCYL2, SAMM50, TMX2, SURF1, MRPS9, RIDA, MRPL44, HDHD5, HADHB, MT-CO2, GATD3, PIN1, ALDH16A1, FKBP2, FKBP3, NDUFB9, GAPDH, MRPL41, ABAT, GFM1, PLD3, PPP1R21, PDPR, SOD2, ETFA, LRPPRC, ABCC1, COX7A2, SYNGR1, RTCB, MRPL49, PLIN3, WWC1, HMGB1, PTPRD, STAM, TPD52L1, PRNP, EML1, COX5B, CTSV, ETFB, COLGALT1, MINDY1, CARD19, DIABLO, ISCA1, TIMM17B, CHCHD3, MYO18A, SLIRP, FDFT1, COLEC12, MGST3, KIAA1217, TMEM33, ITGA6, HTRA2, MRPL18, BAG2, UCHL3, PARD6B, SQSTM1, RPS15, AHNAK, CALR, MCUR1, GALE, FNBP1L, DTYMK, SEC61A2, ECHS1, DARS1, MRPL17, VDAC2, SH3KBP1, ALDH2, EHHADH, GCLC, CYP1B1, DECR1, ZYX, FKBP7, UQCC1, COX6C, GLUD1, TOMM40, PLEKHA2, COX20, PLIN2, TMX4, ACSL1, CBR1, NAP1L4, THUMPD1, AAAS, LSS, IARS1, PCBP4, MPDU1, GRB2, MT-ND6, NDUFV1, SERPINB8, ATP5PO, KRT1, DCTD, HADHA, MRPL39, PC, MBOAT7, TMED7, HSD17B8, NDUFA12, UBXN6, NDUFB3, HSD17B4, HACL2, TSPAN6, NIBAN2, MRPL15, UQCRC1, GATD1, HSP90B1, ACADS, LAP3, CAPS, CARS2, WARS1, NADK2, CNDP2, CST3, PITRM1, SCOC, HDGFL3, SSB, ITGB8, MTPN, PPP1R12A, TTR, NAT10, NDUFS3, TMLHE, ACOX1, DDAH2, ATP5MF, IPO4, THEM6, HLA-DRB1, CISD1, SPR, LAMC1, GDF15, AK2, ACADM, LPCAT1, PTMS, IARS2, AHNAK2, KYAT3, PMPCA, SLC25A22, CHERP, ALDH1B1, MRPL12, TMED9, DAP3, HSPA5, DLAT, ATP5F1D, MRPL13, M6PR, EMC1, HINT2, GPX8, MRPL38, CYP27A1, PDHA1, UQCRH, CLYBL, SERPINB9, SLC25A10, SLC25A6, FECH, BCCIP, TXN2, TSPAN13, MAN2B2, MAL2, MAOB, PDIA3, VDAC3, TIMM21, TSLIG3B, GLRX5, STMN1, COX5A, PLOD2, UQCRQ, PDGFRB, PRODH, EMC8, MRPS35, PYCR1, ATP5PF, SLC25A20, HACD3, MRPS18B, ITGAV, NDRG1, GPX1, ATP6V0A1, UBE2K, TIMM9, HSD17B12, DRG1, TIMM44, ISOC2, HLA-B, PAXX, FXN, ATP5F1B, HSDL1, HSPD1, AKAP9, LSR, CMC2, SPCS3, SARS2, CYB5R1, CD2BP2, NUP205, SEC63, FAF2, LRP2, TST, ACO1, PTP4A1, IFITM3, DYRK1A, MRPL47, SCPEP1, PHB2, MRPL27, SERPING1, CALD1, EDIL3, GTF2A1, UCHL1, ALDH7A1, GSTM2, CAMKK2, MRPS2, L2HGDH, TPM1, GULP1, TKT, FHL1, SUCLG2, XPOT, DNAJA3, GPD2, ETFDH, ATP6V1A, CHMP2B, TUBA4A, PRTFDC1, CEP170, TERF2IP, ZNF185, NNT, SIRT3, SLC12A2, ALDOA, GJA1, SRXN1, MAN2B1, CRB2, IDH3A, MPC2, ITGB4, MFAP2, MRPS25, MCFD2, GART, RSL1D1, APOC3, NDUFAF2, CD74, MRPS24, CD59, HDGF, AARS2, CHID1, RAB1B, DCT, NDUFA11, PLS3, MMUT, RMND1, PTGR1, AMPD2, RAB14, LSM4, PPFIBP2, CLCN7, UQCRC2, OAT, PDE12, SORT1, RAB21, GRN, PPL, LMAN1, GCLM, GNAO1, ATP5MK, ACAA2, TPM2, MTX2, CCDC127, TFAM, PACS1, NUDC, PLBD1, TIMM50, SNX17, CHCHD6, TPM3, PDLIM7, STARD9, RAB6A, BCL2L1, FDX2, PDLIM4, NCLN, DNAJC3, STAU1, SCO1, CNOT1, RER1, CASP6, SEC23B, RAB10, FADS2, PDP1, COQ8B, TAX1BP3, SNAP29, EPN1, NDUFS1, APP, DLD, TMEM11, MRPS16, AAMDC, KPNA3, BCAT2, LRP1, GPI, COXFA4L2, TRAP1, FAM3C, MRPL46, GLS, EIF2B2, TTC38, NDUFS4, RAB15, HSDL2, ATPAF2, GCA, MRPL3, POLD1, COX7C, FAM162A, SNCA, CAT, STOML3, PLOD1, DR1, BAIAP2, PLCH1, ECHDC3, ICAM1, EBP, AARS1, TMCO1, HARS2, DMAC2L, MRPS18A, ATP5F1A, LDHA, NDUFA9, ALDH3A2, CLPB, FH, BDH1, TSLIG3A, HK2, ISCU, CNTN1
